Paper: PMC11103871
Source: Rummagene, which extracts columns of genes from supplementary tables. Genes are given as human symbols even where the study used another organism, and not in the table's order.

Column: 12014_2024_Article_9481.nxml-Table_2-Protein
Genes (6): ACTB, ALB, C3, FN1, SERPINA1, VTN

Column: 12014_2024_Article_9481.nxml-Table_3-Protein
Genes (12): ACTB, ALB, ATP6AP1, C3, FN1, GNS, SEMA7A, SERPINA1, SERPINA7, SIAE, SPARCL1, VTN

Column: 12014_2024_9481_MOESM1_ESM.xlsx-Table_S3-Unnamed_1
Genes (125): A1BG, ABI3BP, ACTB, AGA, AGRN, AGT, AHSG, ALB, APLP1, APLP2, APOA2, APOA4, APOB, APOC3, APP, ASAH1, BCHE, BTD, C1QA, C1RL, C2, C5, C6, C8A, C9, CADM1, CD14, CD5L, CDH1, CDH5, CFHR2, CHGA, CHI3L1, CHL1, CLSTN1, CNTN1, COCH, COL6A3, COL9A1, CP, CPE, CPVL, CRTAC1, CRYGC, CSF1R, CST6, CTSF, CTSL, CTSZ, CUTA, ENO2, ENPP2, F11, F12, FCGBP, FETUB, FGA, FGB, FGG, FLT1, GAA, GC, GM2A, GNS, GPLD1, H2BC12, HBA1, HBB, HEXA, IGFBP6, IL6ST, IMPG1, IMPG2, ITIH1, ITIH2, ITIH3, JCHAIN, KLKB1, LAMP1, LGALS3BP, LRG1, MSN, NBL1, NCAM1, NECTIN1, NPC2, NPVF, NRCAM, NRXN3, OMD, PARK7, PCSK1N, PCYOX1, PEPD, PLD3, PLG, PLS3, PRELP, PSAP, RBP3, RBP4, RNASE1, SAA2-SAA4, SCGB1A1, SEMA3A, SERPINC1, SERPINF2, SERPINI1, SEZ6, SH3BGRL, SH3BGRL3, SHBG, SIAE, SLIT1, SPARCL1, SPINK4, SPOCK2, TGFB2, TIMP2, TPP1, VCAM1, VGF, VSIG4, VTN, ZNF511-PRAP1

Column: 12014_2024_9481_MOESM1_ESM.xlsx-Table_S6-Table_S6_Protein-Protein_Interaction_Networks_of_the_differentially_coexpressed_proteins
Genes (184): A1BG, ABI3BP, ACTB, AGA, AGRN, AGT, AHSG, ALB, AMBP, APCS, APLP1, APLP2, APOA2, APOA4, APOB, APOC2, APOC3, APOL1, APP, ASAH1, ATP6AP1, AZGP1, BCHE, BTD, C1QA, C1QC, C1RL, C2, C3, C4B, C4BPA, C5, C6, C8A, C9, CADM1, CAPG, CD14, CD5L, CDH1, CDH5, CDHR1, CFHR1, CFHR2, CHGA, CHI3L1, CHL1, CLSTN1, CNTN1, COCH, COL6A3, COL9A1, CP, CPE, CPN2, CPVL, CRTAC1, CRYGC, CRYGS, CSF1R, CST6, CTBS, CTSF, CTSL, CTSO, CTSZ, CUTA, DNASE2, DPP7, ENO2, ENPP2, F11, F12, FBN1, FCGBP, FETUB, FGA, FGB, FGG, FLT1, FN1, GAA, GC, GM2A, GNPTG, GNS, GPLD1, H2BC12, HABP2, HBA1, HBB, HEXA, HEXB, HSP90B1, HSPA13, IDS, IGFBP6, IL1RAP, IL6ST, IMPG1, IMPG2, ITIH1, ITIH2, ITIH3, ITIH4, JCHAIN, KDR, KLKB1, KNG1, LAMP1, LCP1, LEFTY2, LGALS3BP, LRG1, LYVE1, LYZ, MAN2A2, MCAM, MGP, MSN, NBL1, NCAM1, NECTIN1, NPC2, NPVF, NRCAM, NRXN2, NRXN3, NUCB1, OMD, ORM1, ORM2, PAPLN, PARK7, PCSK1N, PCYOX1, PEPD, PGLYRP2, PLD3, PLG, PLS3, PLXDC2, PON1, PRDX6, PRELP, PRSS35, PSAP, PTGDS, PTPRZ1, RARRES1, RBP3, RBP4, RNASE1, RS1, SAA2-SAA4, SCG3, SCG5, SCGB1A1, SDF4, SEMA3A, SEMA7A, SERPINA1, SERPINA3, SERPINA6, SERPINA7, SERPINC1, SERPIND1, SERPINF2, SERPINI1, SH3BGRL, SH3BGRL3, SHBG, SIAE, SLIT1, SPARCL1, SPINK4, SPOCK1, SPOCK2, SPP1, TGFB2, TIMP2, VCAM1, VEGFA, VSIG4

Column: 12014_2024_9481_MOESM1_ESM.xlsx-Table_S6-Unnamed_1
Genes (187): AGA, AGRN, AGT, AHSG, ALB, AMBP, APCS, APLP1, APLP2, APOA2, APOA4, APOB, APOC2, APOC3, APOL1, APP, ASAH1, ATP6AP1, AZGP1, BCHE, BTD, C1QA, C1QC, C1RL, C2, C3, C4B, C4BPA, C5, C6, C8A, C9, CADM1, CAPG, CD14, CD5L, CDH1, CDH5, CDHR1, CFHR1, CFHR2, CHGA, CHI3L1, CHL1, CLSTN1, CNTN1, COCH, COL6A3, COL9A1, CP, CPE, CPN2, CPVL, CRTAC1, CRYGC, CRYGS, CSF1R, CST6, CTBS, CTSF, CTSL, CTSO, CTSZ, CUTA, DNASE2, DPP7, ENO2, ENPP2, F11, F12, FBN1, FCGBP, FETUB, FGA, FGB, FGG, FLT1, FN1, GAA, GC, GM2A, GNPTG, GNS, GPLD1, H2BC12, HABP2, HBA1, HBB, HEXA, HEXB, HSP90B1, HSPA13, IDS, IGFBP6, IL1RAP, IL6ST, IMPG1, IMPG2, ITIH1, ITIH2, ITIH3, ITIH4, JCHAIN, KDR, KLKB1, KNG1, LAMP1, LCP1, LEFTY2, LGALS3BP, LRG1, LYVE1, LYZ, MAN2A2, MCAM, MGP, MSN, NBL1, NCAM1, NECTIN1, NPC2, NPVF, NRCAM, NRXN2, NRXN3, NUCB1, OMD, ORM1, ORM2, PAPLN, PARK7, PCSK1N, PCYOX1, PEPD, PGLYRP2, PLD3, PLG, PLS3, PLXDC2, PON1, PRDX6, PRELP, PRSS35, PSAP, PTGDS, PTPRZ1, RARRES1, RBP3, RBP4, RNASE1, RS1, SAA2-SAA4, SCG3, SCG5, SCGB1A1, SDF4, SEMA3A, SEMA7A, SERPINA1, SERPINA3, SERPINA6, SERPINA7, SERPINC1, SERPIND1, SERPINF2, SERPINI1, SEZ6, SH3BGRL, SH3BGRL3, SHBG, SIAE, SLIT1, SPARCL1, SPINK4, SPOCK1, SPOCK2, SPP1, TALDO1, TGFB2, TIMP2, TPP1, VCAM1, VEGFA, VGF, VSIG4, VTN, WIF1

Column: 12014_2024_9481_MOESM1_ESM.xlsx-Table_S9-Table_S9_The_proteins_quantified_of_validation_cohort_containing_8_PDR_and_4_cataract_patients_using_parallel_reaction_monitoring
Genes (27): ACTB, AGA, ALB, APLP2, ASAH1, B4GAT1, BTD, C3, CPE, FCGBP, FN1, GM2A, GNS, IL6ST, JCHAIN, NPC2, PON1, RS1, SCG3, SEMA7A, SERPINA1, SIAE, SPOCK1, SPP1, TGFB2, TIMP2, VTN
